Gene lists read by software from the paper's tables and supplementary files (Rummagene). Names were converted to human gene symbols, whatever the organism studied; row order is not kept.

Genes (107): AGPAT4 ANK2 APBA1 ARFGEF3 ATP2B2 ATP9A BCAN BEST1 BRWD1 CACNA2D3 CACNG2 CADPS CAMSAP2 CDS2 CHGA CHRM3 CLIP3 CLVS1 CNTN1 CPNE9 CXADR DCLK1 DKK3 DLX5 DNAAF9 DPF1 ENC1 EPB41L1 FAXDC2 FBXL2 FEN1 FGF1 GARNL3 GJD2 GPR137C GPR155 GPR158 GRIA2 HEY1 HID1 HR HSPA2 ICA1 IGIP IGLON5 KCNH4 KCNK10 KCTD16 KIF5A LDLRAD4 LMBRD2 MACROD2 MAP6 MARCHF4 MFSD6 MICU3 MVB12B MYT1L NEFM NKIRAS1 NSMF NTRK2 NYAP2 OPRM1 PAQR4 PCLO PCSK1 PJA2 PLCB1 PLD5 PNCK PNMA8A PPM1L PPP3CA PRKCA PRLHR PYGB RIMBP2 RPH3A RPRD1A SAPCD2 SCG5 SCN3B SEPTIN8 SEZ6L SHISA7 SLAIN1 SLC2A13 SLC32A1 SLC4A8 SLITRK5 SOX8 SPOCK1 SST STAC2 STMN4 SYNGR3 SYT13 SYT17 TMC7 TMEM130 TMTC2 TOMM20 TRIQK TSPAN7 VAMP2 VSTM2A
Column: 12920_2018_358_MOESM11_ESM.xlsx-Sheet1-Ensembl_ID
Caption: the expression of 744 DEGs listed in the Expression Atlas revealed a cluster of **11**  Table S8 DEGs predominantly expressed in brain. List of 117 DEGs that are predominantly expressed in brain according to Expression Atlas. The last column shows the gene’s module membership in WGCNA analysis. (XLSX 11 kb)

Genes (105): AGPAT4 ANK2 APBA1 ARFGEF3 ATP2B2 ATP9A BCAN BEST1 BRWD1 CACNA2D3 CACNG2 CADPS CAMSAP2 CDS2 CHGA CHRM3 CLIP3 CLVS1 CNTN1 CPNE9 CXADR DCLK1 DKK3 DLX5 DNAAF9 DPF1 ENC1 EPB41L1 FAXDC2 FBXL2 FEN1 FGF1 GARNL3 GJD2 GPR137C GPR155 GPR158 GRIA2 HEY1 HID1 HR HSPA2 ICA1 IGIP IGLON5 KCNH4 KCNK10 KCTD16 KIF5A LDLRAD4 LMBRD2 MACROD2 MAP6 MFSD6 MICU3 MVB12B MYT1L NEFM NKIRAS1 NSMF NTRK2 NYAP2 OPRM1 PAQR4 PCLO PCSK1 PJA2 PLCB1 PLD5 PNCK PNMA8A PPM1L PPP3CA PRKCA PRLHR PYGB RIMBP2 RPH3A RPRD1A SAPCD2 SCG5 SCN3B SEZ6L SHISA7 SLAIN1 SLC2A13 SLC32A1 SLC4A8 SLITRK5 SOX8 SPOCK1 SST STAC2 STMN4 SYNGR3 SYT13 SYT17 TMC7 TMEM130 TMTC2 TOMM20 TRIQK TSPAN7 VAMP2 VSTM2A
Column: 12920_2018_358_MOESM11_ESM.xlsx-Sheet1-HGNC-Symbol

Paper: PMC5914069
